Paper: PMC12841544
Gene lists read by software from the paper's tables and supplementary files (Rummagene). Names were converted to human gene symbols, whatever the organism studied; row order is not kept.

Column: ijms-27-00754.nxml-Table_2-Factor
Genes (6): CREB1 CIDEA EBF2 ELOVL3 PRDM16 ATF2

Column: ijms-27-00754.nxml-Table_4-TRP_Channel
Genes (5): TRPV2 TRPV4 TRPM8 TRPA1 TRPV1
